Paper: PMC8687822
Source: Rummagene, which extracts columns of genes from supplementary tables. Genes are given as human symbols even where the study used another organism, and not in the table's order.

Column: JIR2021-8078646.nxml--Unnamed_0
Caption: SYBR kit (Roche) was used for qRT-PCR. The sequences of genes are shown in **Table 1**TGF-βIL-1G-CSFIL-4IL-6IL-8IL-10IL-12IL-15IL-17IL-20IL-23GAPDH
Genes (7): GAPDH IL10 IL15 IL17A IL1B IL4 IL6
